Source: Rummagene, which extracts columns of genes from supplementary tables. Genes are given as human symbols even where the study used another organism, and not in the table's order.

Genes (33): KLKB1, F10, CFI, MASP1, C6, PLG, CD46, C1R, C5, C4BPB, C8G, SERPINA5, C9, F11, C4BPA, PROC, C8A, NPPA, CFH, KNG1, SERPIND1, F9, C7, F5, VWF, CR1, SERPINA1, CR2, PLAU, F12, CPB2, C3, F7
Column: jir-15-2349.nxml--Group
Caption: Ten of the proteins were identical to the gene with base mutations in WGS (**Table 5**)  Differential Proteins of ANP and IEP in Complement and Coagulation Cascades PathwayA2mC8gF12CFHC3C4bpaCFIC9C7Serpinc1

Genes (6): CFH, C7, F12, C3, CFI, C9
Column: jir-15-2349.nxml--Gene

Paper: PMC9014310
